Paper: PMC7457373
Source: Rummagene, which extracts columns of genes from supplementary tables. Genes are given as human symbols even where the study used another organism, and not in the table's order.

Column: 13000_2020_Article_1019.nxml--Antibody
Caption: immunohistochemical findings of the small intestinal, colon, and breast cancer are summarized in Table **1**  Summary of immunohistochemistry in the present casep53CK7CK20CDX2SATB2ERPgRHER2ARGCDFP-15Ki-67
Genes (6): AR CDX2 ERBB2 KRT7 PIP SATB2
